Source: Rummagene, which extracts columns of genes from supplementary tables. Genes are given as human symbols even where the study used another organism, and not in the table's order.

Genes (10): ACTL7B ACTRT2 ALB ATP5PD COX6C CYCS FN1 GSN MYH9 NDUFA2
Column: 12864_2019_Article_5873.nxml--Symbol
Caption: in hypoxic tolerance, we constructed a protein–protein interaction (PPI) network using STRING and Cytoscape 3.**2**  Details of the 10 centric proteins in the PPI networkALBCYCSATP5HGSNNDUFA2ACTL7BACTRT2MYH9COX6CFN1

Paper: PMC6617692
